Paper: PMC6396547
Gene lists read by software from the paper's tables and supplementary files (Rummagene). Names were converted to human gene symbols, whatever the organism studied; row order is not kept.

Column: 13041_2019_436_MOESM1_ESM.docx-1-Table_S2_DEGs_that_have_been_previously_identified_as_PD_risk_genes_by_GWAS
Caption: PD and 57 control samples. Information about the datasets is shown in Additional file **1**  Table S1. Information about each study used in our meta-analysis after removal of outlier samples. Table S2. Differentially expressed genes identified in our meta-analysis that have been identified as PD risk genes in a recent GWAS meta-analysis [33]. Table S3. IPA canonical pathway analysis for significant pathways identified using all PD DEGs, included with the information for pathways shared with those identified as significant using all AD DEGs. Table S4. IPA canonical pathway analysis for significant pathways identified using down-regulated PD DEGs. Table S5. IPA upstream regulator analysis for up and down regulated PD DEGs analysed separately. Table S6. Top 10 hubs found in the protein-protein interaction network (PPIN) analysis subnetwork created using the top 30 PD DEGs. Table S7. The direction of differential expression between the common DEGs found between AD and PD. Figure S1. Selecting filtering threshold for microarray data. The percentage of studies called absent in a mas5 present absent call for each probe was calculated, and threshold determined by minimizing Anderson-Darling normality tests and giving optimal Q-Q plot of the Z-scores after meta-analysis. The Q-Q plot for (A) 5%, (B) 10%, (C) 15%, (D) 20% and (E) 30% filtering. After 15% filtering A-D p-values were minimized (F) and the 15% Q-Q plot gave closest values to normality. A-D is Anderson-Darling normality test. Figure S2. RNAseq data vs. microarray gene expression data. Average absolute expression level of RNA-seq log2(TPM) of SN tissue from GTEx database plotted against RMA normalised and filtered intensity of microarray control and PD data used in this meta-analysis. The Pearson correlation coefficient between the control microarray data and healthy RNA-seq data (A) is 0.70 (pvalue < 2.2e-16) showing that the expression values of genes between microarray and RNA-seq are correlated and expression data distribution is similar. The Pearson correlation between the healthy RNA-seq and PD microarray data (B) is actually higher than between RNA-seq and control microarray at 0.73 (pvalue < 2.2e-16), when it would be expected to be lower due to some genes being differentially expressed. When using only DEGs, correlation between healthy RNA-seq and control microarray (C) and PD microarray (D) data this difference in correlation is minimised to 0.65 (pvalue < 2.2e-16) and 0.66 (pvalue < 2.2e-16) respectively, suggesting that the difference in correlation could be due to the larger sample size of the PD data. (DOCX 1024 kb)
Genes (9): SH3GL2, VPS13C, ANK2, SNCA, MAPT, ATP6V0A1, DLG2, ALAS1, SCN3A

Column: 13041_2019_436_MOESM1_ESM.docx-4-Table_S5_IPA_upstream_regulator_analysis_for_up_and_down_regulated_PD_DEGs_analysed_separately
Genes (35): COL18A1, SAFB, TGFBR2, TP53, HNRNPA2B1, RBM5, E2F1, CBL, HSP90B1, BRD2, NPAT, SBDS, ZBTB10, GATA6, CASP8, CCND1, CD24, AREG, KITLG, CUL4B, MMP12, REST, ZNF652, SP4, MYC, IL15, DDIT3, LONP1, SUZ12, INHBA, MTOR, NMNAT1, TP73, HSF1, PRKAR1A

Column: 13041_2019_436_MOESM1_ESM.docx-5-Table_S6_Top_10_hubs_found_in_the_PPIN_subnetwork_created_using_the_top_30_PD_DEGs
Genes (10): YWHAB, ABL1, SNCA, YWHAQ, YWHAG, YWHAE, AKT1, TP53, YWHAH, YWHAZ

Column: 13041_2019_Article_436.nxml--Gene_name
Caption: Meta-analysis identified **1**  Top 30 most significant differentially expressed genes found in out meta-analysisYWHAZSNCADCLK1GBE1PAIP1TMEM255AOLFM1OPA1HPRT1PPP3CBPDXKSLC18A2MDH2CHN1RAB2ARUFY1CDH8UBE2NENSASERINC3FGF13ATP6V1DFRRS1LCDK14LHPPAASDHPPTSH3BP4REEP1FBXO9APLP2
Genes (30): TMEM255A, CDK14, UBE2N, SLC18A2, LHPP, OLFM1, RAB2A, PDXK, OPA1, FGF13, RUFY1, FRRS1L, CHN1, FBXO9, SNCA, REEP1, APLP2, ENSA, MDH2, AASDHPPT, HPRT1, DCLK1, PPP3CB, PAIP1, SH3BP4, ATP6V1D, YWHAZ, CDH8, GBE1, SERINC3

Column: 13041_2019_436_MOESM2_ESM.xlsx-Additional_file_2-Symbol
Caption: Meta-analysis identified 1046 DEGs from the initial pool of 10,36**2**  DEGs identified in this study. A full list of the 1046 DEGs identified in this meta-analysis in an Excel file. (XLSX 120 kb)
Genes (1028): ACLY, PCLO, MTCH2, TPI1, NPTN, TUBA1C, PHF1, ECHDC2, GAPDH, DYNLL2, MZF1, EIF4E, BECN1, COX7A2L, CERK, GUF1, PRKAR1A, ISCA1, MAT2A, PIAS4, COG8, PAIP1, PSMD2, PDE4D, ST3GAL5, CASP1, CSNK1D, TPD52, RTF1, FAM20B, DOCK4, ATP2A2, GLDN, GYG1, BAZ1A, ATP2B2, TBC1D30, LRPPRC, PEG3, NREP, GPI, OSBPL10, STOML1, RAB3GAP1, MFN2, NUPR1, ATP1B1, RAB14, UCHL1, NHLRC2, GSPT2, WDR77, ADISSP, TAL1, GNB5, FLT1, RMP64, SUN2, PWP1, NME1, RAB6B, PFDN4, ATP6V1B2, BCAS2, SIRT2, FIBP, UQCR10, SCN3B, KANK1, ANK2, NCALD, TUBA4A, ZNF175, PFN2, PRKACB, TJAP1, PGAP4, TSPYL5, CERT1, PI4KA, CNTNAP1, LRP10, HNRNPA0, KDSR, TNS1, INPP5D, ERC2, GLRB, SYNGR1, NDUFV2, DCAF6, NDUFA2, TOMM70, MAN1C1, FXYD5, ARHGEF40, ZWINT, SLC30A1, MID1IP1, TIMM10, PHF24, RETREG3, SLC9A6, TRAPPC6B, NTPCR, SLC30A9, PCYOX1L, COPS4, HSPA9, PBX1, CTNNA2, SLC25A16, STAG2, UCHL5, HS2ST1, TMEM35A, CDK5R1, SLC25A12, CSPG5, PPIA, ZNF160, CEP15, PACS2, NEFM, ARHGAP24, IL17RB, GPM6B, MKNK2, DNM1, MID1, TIPRL, CKAP4, SH3GLB2, SRP19, LSM12, PCDH10, MAP3K9, PEG10, CUX1, PSMC2, SNRK, RCAN2, GBE1, HMGCS1, ATP6V1G1, PSMD12, TF, MAP1B, KANK2, PAK3, SCN3A, RAB15, PFKP, STAG1, HNRNPD, UTP11, SIRT7, RABL3, GMEB2, SKIC8, ST6GALNAC5, TUB, BANF1, MRPL15, SEC61A2, MYCBP2, PGM2L1, L1CAM, POLR2K, SCG5, ATP6V1C1, WDR7, RACGAP1, MFNG, GOLT1B, SYNJ1, DRG1, ZCCHC8, SF3B1, OLFM1, EMC1, MAGEE1, SCRN1, SPIN1, GPD1L, RNMT, DDX25, MLXIP, TUBB, DKK3, UBE2V2, DDX24, AFDN, NAP1L2, SRPK2, RAB18, RASEF, CHST3, ZBTB16, PRKCB, CHD9, SAFB2, ATP8A2, MYO9B, FA2H, ZNF365, NDFIP1, BCAT2, ADD2, NSF, SLC1A2, EFR3A, RBM28, CNR1, TTC19, TMEM14B, CDH8, GCC2, C2orf42, PIP5K1B, LDLRAP1, SLC22A3, KDM6B, SV2A, PSMD14, GPRASP1, CHMP1B, CDC42, GABRB1, SDC2, TSN, NDUFA5, BCL6, STXBP1, DLD, BCAT1, AJAP1, EAF1, THY1, RAN, TSPO, B4GALT6, PTBP1, AASDHPPT, IQSEC1, MPPED2, ARPP19, STK38, ATMIN, PSMD4, COL5A3, ARRB1, PPM1B, SLC1A1, UQCRC2, ZHX2, HLF, MMD, CAP2, CHL1, PHF3, RGS7, VAPB, TAGLN3, MEAF6, CRMP1, GHITM, ZC3HAV1, TUBB4B, PHLPP2, CALCOCO2, ATP6V1G2, RAP2A, AUP1, PPIP5K2, SYNCRIP, PALLD, TAF5, SETD2, LAPTM4B, CCP110, RIMS3, MCM7, INSR, PHF10, DEAF1, HSPB1, ADGRB2, AP3M2, ZNF226, KANK4, IGFBP5, DGKB, ABL1, SCAF4, PNISR, ACSL1, FERRY3, IRGQ, ZMYM4, ACTR2, C1orf216, BANP, N4BP2L2, SLTM, LIN7B, RANBP9, PAFAH1B1, DOP1A, KAT2A, NDUFAF4, ARL3, GSTA4, NR3C1, FAM50A, PLD3, ATP6V1A, CHRNB3, PTDSS1, TIMM17A, RBL2, SHC2, KDM3A, TPBG, KIF5A, FRY, PPP3CB, KCNMB4, TRIM36, NDUFS1, PRR11, YWHAB, SMC1A, SCAMP1, MKLN1, RELA, GSTM3, PLCB1, CD74, SUCLA2, SLC25A22, RNF130, CLMN, MCF2, SHOC2, PNMA8A, B4GAT1, PIK3R3, RUFY1, TRPM2, KATNB1, HSPA12A, RBM6, RING1, TRPS1, PHF20, ARFGEF1, MYL6B, SLC39A9, DNAJA2, SNAP25, QKI, MRPL1, OCRL, PXDC1, DBT, GUCY1B1, PBXIP1, DHDDS, KIF3C, ATP6V0A1, ATP8B1, PNMA2, GRSF1, MAFF, RB1CC1, WDR41, HINT1, DYNLT3, ADH5, PIN1, HARS1, DIP2C, KAZN, SLC25A36, R3HDM1, ACTR3B, SCAF11, NDRG4, ATXN3, VEZF1, TASP1, CTBP2, PCDH8, PPP2R2C, PBLD, NLK, ENSA, ADGRB3, GLRX2, SYNGR3, PECAM1, ITPR1, TCF12, MAPK8IP3, WDR37, CAMK2G, MDH2, SLC25A44, ARL1, DENR, MKRN1, CLTC, SLC35D4, CNOT2, ASTN1, PPME1, HPRT1, BPNT2, ATXN7L3B, FAM3C, CLK1, TOMM20, ENO2, SLC35E1, RESF1, CCN1, SPARC, SLC18A2, MICOS10, PLEKHA5, C5orf22, GAP43, SIRT1, EPB41L1, DCLRE1C, PRP4K, CSAD, DNAJC10, SNRNP70, PLOD1, FAM216A, ATP5F1A, ATP5MK, LRRN3, AGPS, PTMA, PPP1R7, SAMD12, INA, GSS, RAP1A, ANAPC16, ILF3, SLC25A6, NRXN1, RUBCN, G3BP2, CDKN2C, DNM3, HBP1, STS, MAPK10, EXTL2, LCMT1, PLOD3, HTR2A, TAOK2, MTX2, WDR47, ATP6V1H, SFXN1, VPS54, ATP1A1, NELL2, RTN2, MSANTD3, BHLHE41, RCN2, MOB4, AK5, IFT54, GSTO1, ATP6V0E2, ALMS1, EPHX1, CERS6, PSMD1, SLC12A5, NRIP3, PEX7, SAMM50, KANSL2, REPIN1, VSNL1, NETO2, TNFRSF10A, H2BC5, BRINP1, APC, PJA1, NEFL, PDGFRA, ARHGEF9, ADORA3, NDUFA9, P4HA1, CCNH, VCAN, DCUN1D5, BEX2, PEX19, KRCC1, G3BP1, SH3BP4, TRIM38, CHGA, ASH2L, WNK3, RGCC, YPEL5, NOLC1, PDXK, BLVRA, PGK1, RTCA, LHPP, IDS, TSLIG1, ATP5F1B, KLC2, BASP1, MORC4, OAZ2, STAU2, RABGAP1L, CYRIA, CALD1, PSMB4, NR4A2, SLCO3A1, TSPAN13, CFL2, PKNOX2, SNAPC5, ATP6AP2, EIF2S3, ZNF692, FBXW4, NHP2, SERTAD2, MED7, IMPA1, RTN3, RBM48, CDK5RAP3, NDRG3, FBXO21, AMPH, GOT1, ADAM22, SZRD1, YWHAH, MFSD6, DSTN, KDM4C, DCTN3, MARK1, OPTN, CEBPD, CHGB, ADAM23, CRY1, PRPS1, RAB3A, MINDY3, SULT4A1, AP2A2, NIPAL3, DZIP3, LYRM7, HECW2, KATNBL1, TRIM4, RBFOX2, PDE8B, RPH3A, PPP2R5E, DDX1, EEF1D, IMMT, PODXL, SP3, TGM2, NDUFB6, GLS, SLC25A4, STMN2, CD55, DDIT4, PARP2, FAM204A, DESI2, CDH19, MRPL32, ASS1, CHCHD2, TMEM151B, POU2F1, TGFB2, TMEM185B, RGS4, PTPRN2, MAPT, PPFIA2, GIMAP4, OSBP, ZNF34, EFHD1, NDUFAF5, KRAS, TMEM97, HAUS5, GNB1, SASH1, MORC2, TOMM22, NDUFB8, SRPRB, PHLPP1, ITSN2, GRIA3, BLCAP, ARL8B, EHBP1, LRRC49, PTS, NDUFA6, GCN1, SNAP23, PGF, TUBB3, FBXO9, PSMB7, PREPL, KCND3, RNF10, SAP18, DYNC1LI1, UGDH, TBL1X, ALAS1, DCPH1, IDH3A, PAM, PTPRG, NBEA, CLPTM1, IDH3B, ZNF32, CHD7, NSG2, KIAA0513, GLOD4, FAM32A, LRRC1, DDX42, DCLK1, TMEM255A, HMGCR, H2AX, VAMP4, CRYZL1, MDH1, SLC35F1, ABCA8, ASAH1, TBCE, CDC50A, RAB11A, VAV3, ZNF721, ISCU, HLA-F, DNA2, RALGDS, SHANK2, MT1G, NSG1, VCAM1, REEP1, SHMT2, HMGB3, POP4, MAN2A1, NFIB, RC3H2, GABBR2, ATP11B, INPP4A, RALYL, RUNDC3B, IARS1, TOR1A, NAP1L3, DIP2A, MAPK1, CIAPIN1, FGFR1, CLCN6, B3GALNT1, SMYD2, WWC3, SLC7A8, FRYL, PEX11B, GNG3, BEX3, TIMM8B, VWA5A, ARHGDIG, PLPPR4, SLC25A3, BEX1, POLR3C, TMEM14A, ZZZ3, TMCC1, UNC13C, CCNG1, RGL2, SRD5A1, PRKAR2B, TASOR, YWHAZ, EIF2S1, APLP2, DLG2, CDC42SE2, EWSR1, RAP1GAP, KRABD5, PYROXD1, ITFG1, RBM3, ELMOD2, HK1, SRRT, MUTYH, SLC25A32, OPA1, LRP4, CNTNAP4, CYFIP2, SPSB3, DNAJB9, SMS, MLLT11, PEX26, MYT1L, MTMR4, TUBB2A, SCAMP5, NDUFB9, RRP1B, H2AC6, EFEMP2, UHMK1, ARF3, FAM53B, VASH1, ATG12, PITPNA, SPEN, CPQ, ZNF277, SMIM14, USP33, CAMK2B, RFK, BRF2, ATP5MG, SCG2, CDK14, ABCC10, HDAC1, ZW10, BTBD8, EIF1AX, FGF13, SGMS1, CADPS, NDN, PABPC3, ELP3, ACVR1B, SRSF1, TAF4, SPOCK2, SEH1L, ANKRD28, MAF, BTBD10, NIT2, LBH, CHN1, MYH10, ADGRL2, ATP6V1F, SH3GL2, LMO3, REEP5, TULP3, DNM1L, GUSB, VDAC3, CTDSP2, UBE2B, UBE2N, TERF2IP, PTP4A1, NUP50, HBS1L, EIF4G3, LRFN5, AKAP12, JMJD6, BZW2, MSX1, DDX39A, METTL4, ATP6V1D, KAT6A, OAT, RNF14, TUSC2, ZRSR2, INTS15, PPP1R2, ATP6V0D1, ING1, ZNF611, RETREG2, CCDC92, TBC1D9, TMCO1, SAE1, TMX4, H2BC21, CD200, ARPC5L, CADPS2, USP14, RNF170, PTN, OPHN1, ATOX1, IMPACT, CDC27, AFG3L2, KIFAP3, TXNL1, ZBTB20, TNIP2, KTN1, PINK1, ARIH1, SV2C, SNCA, ATP5MC3, ACOT7, STX18, COPS8, LPP, CDS2, GRM5, CRTC3, STRN, HDGFL3, TSPYL1, NDUFB2, RAB2A, PITPNB, NSUN5, RUNDC3A, TUBA1B, SFTPB, ATXN10, IDI1, LUC7L3, PLAAT1, UQCRB, PELI1, ARF4, SIPA1L1, GFM1, PPP2CA, DEPP1, PCMT1, EOLA2, CAMLG, SCD5, GALNT11, FBXW12, PLCH1, RPS6KA1, CIRBP, SPATA2L, PJA2, ACTR10, RPL38, GSK3B, SNX10, MAGED1, PABPC1, FABP7, TXNDC9, CDKN1C, MAPK8, PI4K2A, PPM1D, TMC6, TRAPPC13, B4GALT5, NNT, VPS13C, DAPP1, PPP2R5C, TCEAL2, MUS81, GPS2, FCHSD2, ARF5, IFTAP, FUCA1, OPN3, ATP6V1E1, SKIC3, SUB1, SYT1, TOB2, CRBN, PABPN1, SLC12A7, MAP3K11, TRAPPC2L, PFKM, BIN1, SLC35E3, GDAP1, FASTKD3, XIAP, RAB1A, MCAT, PPP2R2B, NECAP1, CDH10, ACP2, SRSF3, PSMC1, AKAP6, SSR3, USP34, DMXL2, MKKS, PAN2, NAA16, RET, APOO, CFLAR, HNRNPH3, ICMT, B3GNT2, NME5, AIMP2, NTRK2, PID1, TBC1D2B, CXXC1, MED20, AGK, ALDH1A1, TAOK3, KCNJ2, ATP5MJ, FRRS1L, TCF3, CRYAB, DIRAS2, TPGS2, SNRNP25, FKBP1B, MRPS25, TOX4, CCDC6, LIMK2, TBCC, CCDC85B, TPM3, TCAF1, MOAP1, SLIT1, KIAA0930, OCIAD1, TRIM37, DYNC1I1, SELENOP, CNPY2, NEDD8, HMCES, SNAP91, RAPH1, RTN1, AGPAT4, CCDC181, TLK1, MYRIP, GABARAPL1, UMPS, DDHD2, UBQLN4, PARL, OXCT1, SERINC3, NRN1, LRRTM2, DDA1, LRRC37A2
